Paper: PMC10624751
Source: Rummagene, which extracts columns of genes from supplementary tables. Genes are given as human symbols even where the study used another organism, and not in the table's order.

Column: 13346_2023_Article_1365.nxml--Formula
Caption: statistical significance of individual and combined effects of formulation variables on the experiment outcomes [**2**]  ITZ-ZNP formulations composition generated by CCFD and their resultant monitored dependent variables (responses)F1F2F3F4F5F6F7F8F9F10F11F12F13
Genes (10): ATP5PF F10 F11 F12 F2 F3 F5 F7 F8 F9
